Paper: PMC13727797
Source: Rummagene, which extracts columns of genes from supplementary tables. Genes are given as human symbols even where the study used another organism, and not in the table's order.

Column: v1.xml-Table_2-Biomarker
Genes (17): CCL2, CCL22, CCL3, CCL5, CXCL1, CXCL10, CXCL11, CXCL12, CXCL8, CXCL9, IL10, IL15, IL17A, IL2, IL4, IL6, IL7
